Paper: PMC11506643
Gene lists read by software from the paper's tables and supplementary files (Rummagene). Names were converted to human gene symbols, whatever the organism studied; row order is not kept.

Column: curroncol-31-00471.nxml-Table_2-Antibody_Drug_Conjugate
Genes (14): AXL, CEACAM5, EGFR, ERBB2, ERBB3, FOLR1, MET, MSLN, NECTIN4, PTK7, ROR2, SLC34A2, TACSTD2, TF
